Paper: PMC7272658
Source: Rummagene, which extracts columns of genes from supplementary tables. Genes are given as human symbols even where the study used another organism, and not in the table's order.

Column: Table_3.XLSX-Table_S3-Table_S3_Taking_GS5_as_control_DEGs_in_tumor_tissues_of_GBC_gallbladder_tissues_of_GS3_and_GS10
Caption: (up-regulated expression) in GS3 and GS10 groups compared with those in the GS5 group. **Table S3**  Click here for additional data file
Genes (21): MMP9, GPR87, MZB1, TNIP3, PLA2G2D, WNT10A, MYBPC2, JSRP1, PI3, SPRR2D, MAGEA6, SERPINB3, CT83, IL21R, CD79A, MAGEA3, IL22RA2, ALPP, IGLL5, FCRL5, MAGEA11

Column: Table_1.XLSX-Table_S1-Table_S1_Differential_expressed_genes_in_tumor_tissues_compared_with_para-tumor_tissues_of_10_gallbladder_carcinoma_patients
Caption: Among 1,704 genes, 523 genes were up-regulated, while 1181 genes were down-regulated (Figure 2A, **Table S1**)  Click here for additional data file
Genes (1677): HMCN2, IGFBP7, PRSS27, CNNM1, LRRC15, IBSP, C2CD4C, RGS5, MORN5, DLC1, UPB1, MAPK4, ADCY4, GPRASP1, LAMA2, CORO2B, LRRC70, TNS2, BDKRB2, CFAP20DC, TMEFF2, CDH22, LRRC4B, FRMD3, LRRC61, KIF23, LRRN4CL, PTPRF, NCAPH, PGR, GHR, NFIB, GPR146, PCBP3, POU3F4, CD40LG, LHX6, CAV1, SHISA9, TMEM63C, DEFB132, RIMKLA, EFCC1, LMO3, SCN1B, PCDH11X, AVPR2, C4BPA, ZNF423, MYO3B, RNASE7, RBMS3, MEDAG, COL4A4, HAND2, AGXT, PRUNE2, CACNA1H, MMP3, PLP1, HS6ST2, PBX1, CRISPLD2, ADAM11, VWF, ANGPTL7, TCEAL7, SHC4, LRCH2, C3orf70, ANGPTL5, HEYL, CSRP1, BEND3, CARNS1, PON3, TMEM169, SYNM, RNF157, DIPK2B, PTPN5, SNORC, C7, CFL2, RNF150, HPX, GNG7, GABRG1, A2M, CSPG4, GPR26, RDH5, PPBP, MPDZ, P2RY14, UHRF1, KLRG1, SAMD10, TMEM255A, CHRNA9, SFRP5, GPRIN1, TMEM97, CD83, C14orf180, PLCL1, ADCYAP1R1, EFHD1, COX7A1, PYGM, PNMA3, NR4A3, ADGRL4, STEAP3, PALMD, FGFBP2, PAFAH1B3, MCF2, ECSCR, IL17D, CAVIN1, CACNA1G, NTNG1, KCNJ8, MFRP, FAM13C, PIM1, ZMAT1, SLC39A11, ADGRG4, TPO, ITPKB, PLAAT5, NUAK2, MMRN1, PDE7B, TNS1, ADAMTSL5, SPRR2E, THRSP, CAGE1, BTNL9, TMEM178A, CYP1B1, HGF, TUBA1C, ATP1A2, DPY19L2, ZCCHC24, FAT2, SIM2, TMEM132A, SYT15, VSTM2B, NAP1L3, GIMAP6, KLF15, TMEM52, PMP22, DMPK, ZNF648, OR51E1, EBF1, SLIT3, PIRT, PLOD3, NOVA2, ESPL1, FGF10, AOC1, ZNF454, USHBP1, TSPYL2, LRRC8C, GAS7, SHANK3, IL13RA2, FAM241A, PPP1R14A, TREH, FAM107A, EGF, GDF10, PRC1, CCDC187, DRGX, TINAGL1, OAS1, SULT1B1, PI16, NPIPB6, ACKR1, BAALC, CCDC3, NKX6-1, FXYD6, SLC7A9, EMP1, AGTR1, FMO2, FGL2, QPCT, CLEC1A, KLK5, RSAD2, CFAP46, ECRG4, ANKS1B, MYOCD, TNFRSF19, MYLK3, SPTB, ARL5C, HSD11B1, MLEC, CNIH2, ZNF98, KLHDC1, ZBTB16, ENTHD1, ADAMTS8, MS4A4E, ELN, PCDH9, INA, EFNA5, MSX1, NECAB1, RADIL, LEMD1, ANK2, CCL4L2, ARID5A, KCNQ4, ZFP2, GINS2, DBX2, CA4, PDE1B, ABHD17C, ZDHHC15, STARD9, EN2, NCEH1, CD1A, CUBN, SPART, RAB38, SLC6A2, BCL6B, ANKRD34C, NAP1L2, NAP1L5, PTX3, LYPD5, GPR78, MYOC, TNN, CXCL12, CD93, CAPNS2, PRKAR2B, RUNDC3B, RPL39L, RBFOX3, SELE, C8orf48, NKAIN1, MGAT5B, WSCD1, KRT6A, SLC4A10, FOXN1, KLHL33, HDC, BCAN, TFAP2B, LTB4R2, ZNF185, PROC, CAVIN2, DCLK1, MGP, MB, LGI3, GOLT1A, CIDEC, TUB, GPC2, DIO3, COL21A1, DCAF12L2, THBS4, APOC1, SARNP, ELAPOR2, UNC45B, OR51E2, LEFTY1, TMPRSS13, DACT3, ADGRF5, HDAC4, MSC, CABYR, COL2A1, RASD2, PIP, KRT1, IGFL2, CBLN1, SNAP91, MCM2, CADM3, CASP12, FAM180B, TMEM72, CYBRD1, DIRAS3, GFRA1, MKX, HAPLN2, NFIX, PEAR1, COLGALT2, COL4A3, HKDC1, S100A16, USH1G, HOXA4, TPM2, TWIST2, STARD8, GIMAP7, NCALD, PALM, PLCB4, SLC5A7, MRGPRX2, CDC42EP2, ANKRD55, UBD, EPAS1, SOX18, ADAMTS4, SORD, SLC52A1, ASB2, CHRNE, MROH8, PLSCR4, NMRK2, PDSS1, TRIB3, MEX3A, LIPC, IL17RB, GPR20, PDE6B, JPH4, LGALS12, DLK1, GJB2, OGN, HSPB8, CRISPLD1, TNFSF18, PTTG1, ERO1A, VIPR2, FBXO2, GPR4, PLPP1, SRXN1, NGF, GJA1, GREM2, CAND2, POMC, ADRA1D, DSC2, DLX3, CCM2L, CDKN1C, TNNT1, KLF9, KLK8, SLC26A3, UGT1A6, UBE2T, KANK3, ADGRD1, AHSG, PKMYT1, KCNMA1, HYDIN, HK2, HAND1, QRFPR, NIPSNAP3B, POPDC1, SRL, MEOX1, ANGPTL1, GUCY2C, F7, IGFL3, VIT, C11orf96, EGR3, KCTD12, ACTA2, ELANE, ZWINT, SERPINA1, VWA2, KLF10, ABCA9, SEMA6B, PTPRN, PRR33, CMYA5, POSTN, GRIN2C, F12, LRRC7, NRK, NFASC, TSHZ2, GRIA4, THSD1, NAALAD2, TMOD2, CD36, PHACTR1, KCNA5, DCHS2, SRPX, VSTM4, C1QTNF9, SCUBE3, RBM11, MTFP1, FAM90A1, FILIP1, ADHFE1, RHOU, MGARP, REG1A, TCEAL6, TSKS, CASP14, DCDC2C, ZSCAN1, CR1L, CXCR6, PTGDS, TMC2, GCM1, GNG2, ITGA7, CBLN3, CTNNA3, NDN, AMZ1, E2F1, FBLN1, PLPP3, MAMDC2, AARD, GIPC3, PHOX2B, SYNDIG1L, ITGA9, CAV3, FRZB, AKR1C1, SFTPA2, PRAME, INKA2, MAB21L3, DPF3, CYSLTR1, P4HB, MCTP1, SPATA45, SAMD11, MMP23B, RNF122, PTPRS, LILRB5, FOXD3, SIGLEC8, PTGDR, RERGL, AADACL4, PLXNA4, PYY, PPM1H, OAS2, CETP, HEPACAM, BPI, ADRA2B, HOXD8, ATF5, FOXC1, KCNJ6, CDH5, FREM1, AJAP1, IL36RN, OSBP2, TM6SF1, RGMA, ERC2, NRXN1, RIC3, DNASE1L3, KCNH2, TENM2, POPDC2, MAGED4B, GSDMC, SNTG2, NTRK2, GPIHBP1, CENPH, NTMT2, IL32, ARHGEF33, UGT1A1, DSG3, SOX5, SPMIP5, MTTP, LRRC38, DPEP2, GYPE, LGALS7, KIF24, PID1, LHCGR, GARIN1A, ABCD2, DLX4, RASSF2, ARHGAP6, SCN4B, RBM20, P2RY8, HELLS, PTGER3, KCP, CRHBP, PDZRN4, NEURL1B, IFI6, MAGEC2, SUCNR1, ZBTB47, KCNH7, FGF9, MAL, IL20RB, FGF2, GRB14, C4A, SCN2B, RGS22, KIF26A, ARMC3, SLC22A2, ACACB, TDRD10, TCEAL2, PDGFD, SORBS1, FGF12, NR4A2, SLC8A1, GABRB1, CCBE1, SEL1L2, RNF125, TENM1, ATP6V1G2, MYB, RORC, CCN5, ACBD7, BDKRB1, ACSM5, PI15, FGG, LSAMP, RAD51AP1, IL34, EBF3, OSTN, PTH1R, ABI3BP, MEIS1, XKR4, C16orf89, VEPH1, PPP1R1A, UGT1A8, CRYAB, MEF2C, TBXA2R, RIPPLY2, LIPE, WDR76, DBNDD1, PRLR, KLRB1, NPAS4, ADGB, SPRY1, SLC6A12, GRAMD2A, SLCO1C1, PTGIS, IGFBP4, CADM2, H1-7, KANK2, SGCA, TBX2, TTYH1, OPN3, HMGCLL1, TEK, IGLON5, RTL1, ST8SIA2, CRABP1, CALY, FOXM1, HSPA12A, CMA1, ZNF385D, DIRAS2, IL17RD, PCDHGA10, TLL1, MAP7D3, OCIAD2, TYRP1, PRRT1, VWCE, MMP14, WHRN, SLFN13, PLA2G4D, GLI2, PPP2R2C, SOCS2, ORMDL2, LINGO1, TIMP4, MOCOS, HRC, CACNB4, SST, NR4A1, SOX7, KCNB1, RASA4, CDON, SH3D19, PCSK2, NEURL3, SERPINA3, HDGF, FZD10, MGAT4C, ADGRA1, PRG4, GPR171, IGFBP1, PKNOX2, SHISA3, FAIM2, LCN6, ZNF727, ADGRL3, LAMA1, SLC17A7, SPARCL1, PCDH18, SCRG1, CCL14, ADAMTS17, ANGPT4, PDE2A, ASB5, FGF7, TMEM86B, FAM162B, PRR11, GCLM, IGF1, NOS1, BOC, RASGEF1A, MYOZ1, DHH, SLC14A2, NOVA1, SPRY2, AQP1, MYO19, CCNB1, NWD2, SLC7A13, BNIP3, ITGA8, CIROZ, ATCAY, TNMD, ERBB4, PRR36, FAM133A, CYP27B1, ADCY8, FABP4, GFRA3, FAM43A, CERS2, CDH16, JAM3, PHYHD1, ENO2, MRGPRF, OLFM2, ADAM32, FGFRL1, FER1L5, NPIPA7, CBFA2T3, RDH16, TMEM79, MYC, P2RX1, EDNRB, RUNDC3A, ARHGEF39, RAMP2, CYTL1, NRROS, MAPK10, NR2F1, CHRDL1, FXYD1, RBKS, CALHM2, MTURN, COL25A1, ADCYAP1, GNAO1, ADAM33, SASH1, LDB2, ZNF835, TSPAN2, CMTM8, AOC3, RSPO2, PANX2, TMEM100, KDM6B, APCS, MED12L, ADAMTS1, MREG, CXCL5, LDLRAD2, RFTN2, ECT2, ABCA12, ADGRB3, RBFOX1, ENPP3, GPC5, LCN10, LDB3, EGFL7, IL2RG, ERG, BMX, PLIN1, ASTN1, MICAL2, IL13, ATP5F1B, LHFPL6, NHSL2, LY86, DAB1, RTP5, KCNN3, TUBB2B, CNR1, OSR2, ALDOC, ST8SIA6, TUBA4B, TESMIN, ZFP28, DIXDC1, PPP1R12B, GABRA4, ACTN2, CARD14, GARNL3, KCTD16, RGS6, LBP, CHRM2, S1PR1, AIF1L, COL14A1, G6PD, CMTM5, MYCT1, CNTNAP2, RNASET2, CHCHD10, PURG, NFATC4, PEBP4, FSTL4, ZNF366, SH3BGR, GPX3, EGR1, THSD7A, FRRS1L, SLC25A34, MAPK8IP2, ANGPTL3, NTRK3, TTC9, RASL12, NPY, CSRNP1, SCARF1, WNK4, KDR, PCDH19, TEDC2, ZNF556, FAT4, PDK4, SUSD5, ABCA6, SYNPO2, SNED1, C4BPB, INMT, COX4I2, SLC2A4, GNA14, GIMAP5, PASD1, CDCA8, RGS7BP, MYL7, EVA1A, ZCWPW2, HAPLN1, FZD4, OLFM1, HROB, VEGFD, TMEM196, PHOX2A, HSPA12B, HAS1, DUSP9, TRPM3, GPR135, KCNMB1, CCDC69, AMH, PLEKHG4B, PLN, LIMS2, KCNA2, RBP7, GIMAP1, PDE8B, S1PR3, RSPO3, STAP2, LGALS3BP, SMTNL2, ADAMTS18, ARHGAP11A, LGR6, ARHGEF26, IL2, TRIM72, FGD5, CILP, RDM1, FABP6, MYL3, PNMA8B, RPRM, SEZ6L, SHISA8, GALR1, F2RL3, CBX7, ZNF483, IRAG1, MAGEE2, ALK, TCEAL5, FBLN5, PRDM6, SGCG, MYH13, SCN7A, CCNJL, RCAN2, RASA4B, TRIP13, KHK, QPRT, DHRS13, RAET1E, CELF4, CBARP, GCNT2, SLC7A10, PEG10, WNT5B, CLEC14A, TAFA4, ZNF331, KIF17, HOXA2, PBLD, OTUB2, COL7A1, CABP1, SMCO3, PKM, GOLGA8K, LILRA4, ANO9, IFIT1, PCDHA4, PTK7, IQCN, CD200, TACR1, EZH2, LRRC10B, ZNF135, SLC9C2, MS4A7, CCL3L3, KLHL13, IL17B, SMAD9, GJA4, SBK1, PLPP7, NRXN2, PERP, AMDHD1, FAXDC2, CHD5, TIE1, HTR2A, CTSG, ADAMTS10, SUSD4, SYN2, MEOX2, SETBP1, NKAPL, SMOC2, KRT13, WFDC2, ANGPT1, C1QTNF7, PTGER1, CD302, BMERB1, ARMC12, DHRS9, GDF3, RGS11, SLC25A25, LSMEM2, SEMA6D, MT1A, C4B, CD200R1, FMN2, SH2D3C, B4GALNT1, ANKRD53, VSNL1, RGL1, GINS4, CLGN, TAGLN, RASD1, FGF18, CD177, CHRDL2, ASB10, LPL, H2BC18, CACNA2D1, PCARE, AVPR1A, ACTR3C, PRCD, HCAR3, PHYHIP, RCOR2, IQSEC3, CLDN5, NSG2, GALNTL6, SALL1, PTN, LGR5, TSACC, GSN, RASL10A, PKIB, RERG, TNFRSF9, RYR2, ADH1A, PROK1, MGAT4B, PREX2, PFKP, MICU3, ERVFRD-1, SPAG5, CPEB1, GJA3, NGFR, GAGE10, SOX17, FOXI2, REN, KRT14, KIF19, MMP11, DNAJC12, ZP3, EVPL, COL9A2, HEPHL1, DHCR24, HYAL4, CORO6, DLL1, TUBA4A, C8orf34, LOXL2, HSPB6, PNPLA3, RYR3, NUDT5, PLAC9, HIC1, LTBP4, PLCH2, COL9A3, RAPGEF3, VIP, CHAF1B, MYLK, FAM163B, MEP1A, GCNT1, CHRNA4, C1QTNF4, FGF19, RASL11B, MYCL, LYPD1, DES, LIFR, MYH3, GYPC, CPAMD8, ZNF582, TLCD1, S100A7, LGALS7B, SLCO2A1, PNPLA7, PKHD1L1, PAQR5, PRIMA1, OPCML, COL4A6, NEXN, SLC24A2, FLNC, EMCN, ADRB3, SORCS1, MUC21, KCNS2, APLNR, FAM110D, CECR2, SLITRK3, NES, KCNJ13, PLA2G5, PLIN4, ITGB1BP2, CNRIP1, ABRA, C10orf71, MAP6, B3GAT1, TSLP, GPR17, RAB9B, DLG2, DUSP26, RHBDL2, HTR4, PDZK1IP1, NEGR1, DMD, COL22A1, FOXD2, SERPINF1, FRMPD4, FBXL16, TAMALIN, DNAH6, MYL4, CNTN2, ASCL2, LGMN, SOBP, CD300LG, TMEM273, PMP2, ADAMTS15, CLCA2, LMOD1, REEP1, CCL19, CYP1A1, PDE1A, GRHL1, BNIPL, CDX1, ARHGEF15, DIPK1B, PLA2G4E, SYT4, GSTM5, FOLR2, MGAM2, ID4, SFRP4, FOLR1, ANO2, SLC7A2, STRIP2, NLGN4X, PECAM1, ARHGAP20, IRX2, ERBB2, CLEC10A, CEL, IGSF3, STUM, ALKAL2, MAP1LC3C, GASK1A, PER1, FLI1, SEC14L2, NIBAN1, SNAP25, CEP72, ADRA1A, ESAM, MFAP4, BAMBI, MMRN2, SLC9A9, TK1, KIF1A, N4BP2L1, TRPC4, ERP27, ZNF442, SOST, SMYD1, TSPAN18, RAD51, STEAP4, SCARA5, GPER1, ITM2A, COL17A1, LHX2, MAST1, FLRT2, PXDNL, KREMEN2, GPM6B, TLE6, DOCK11, HAL, CPO, CKMT2, NOTCH4, PJVK, SLC35F1, PAPPA2, KLK6, CASQ2, BRINP3, SLN, PENK, S100B, DTL, CACNB2, PPM1E, TGFBR3, ERMN, UGT3A2, ZNF676, NPR1, LRRC8E, NFATC1, LMO2, FAM81A, TMEM252, ITIH6, SLC5A4, CBX2, HAS3, CDT1, KCNK3, GALNT9, SLC13A1, APOD, PRPH, MSRB3, KCNK17, FAM167B, FGFR3, CLEC3B, CIMAP2, SLC35F3, CELSR1, TCF23, KRT79, TMEM106C, JPH2, PGM5, CIDEA, FHL5, OMG, SCN4A, FCER1A, WNT10A, LGI4, ABCB4, CSTA, OAS3, NLGN3, SLC18A3, ALLC, MLIP, PCSK6, PLD5, ABCG2, PCDHA1, ZNF750, ACTG2, TCF21, ACTC1, TCF15, ARC, MAS1L, ACP3, GFRA2, A2ML1, NRXN3, ADAMTS9, EMILIN3, SAXO4, RAMP3, KIAA0319, RHBDL3, MYH11, SYNE3, LRG1, ZAR1, BMP6, MX1, KCNMB4, ART4, ADH1B, CENPM, RNF112, CYP2D6, ZNF471, RGS14, GP5, CACNA1C, PDZD4, WSCD2, APCDD1L, OASL, LYVE1, VWDE, LGI1, SLC6A15, F8, ICA1L, NRG4, PCDH10, PPP1R16B, SPON1, ADAMTS12, KCNAB1, PRSS35, CNGB1, RHOJ, NOS3, CAMK2N2, PLVAP, NFKBID, LRATD1, LYPD3, GJB7, GAP43, ATOH8, MT3, IL18RAP, FNDC5, SHOX2, GPA33, KIAA1549L, C11orf21, APOL1, EPM2A, BRINP2, AKAP6, TACR2, GNG11, SLC24A4, CCK, DLX6, HOXD4, ELAVL2, TFAP2A, EBF2, FAM43B, LEP, ZNF441, CSDC2, FBXO40, SNCAIP, ADCY1, KNDC1, WFIKKN2, AKAP12, SPON2, MYOT, TAL1, CHP2, MOG, CCNE1, PPEF1, CDH6, BNC1, GALNT16, SPRR1B, SORCS3, FAM178B, ARHGAP15, PSPH, HS6ST3, CELF2, RSPO1, NMUR1, CLDN6, UGDH, CHST8, CARTPT, CFD, ROBO4, UPK3B, CCDC80, RAI2, KRT6C, WNT11, TDRKH, TNXB, SLC22A23, FAM184A, ADAMTSL3, FHAD1, GRIK5, NME1, GDNF, EGR2, CTSA, KRTDAP, OSR1, GABBR2, AKR1C3, VAV3, PTCHD1, NAV3, ID3, EFNA4, MYOZ3, CAB39L, RASIP1, ARHGEF5, CDK5R1, S100A8, WNT9B, CLDN11, DEFB124, CDO1, TTLL10, GOLGA7B, PRELP, NRN1, SFRP1, ACR, ROR1, KL, JAM2, GOLGA8N, CCDC188, MCM4, SERTM1, MMP16, SPEG, VWC2, WT1, SLIT2, AQP7, GLYAT, GOLGA8T, GPBAR1, LMAN2, ZEB1, HOXD3, APOA2, SELP, INSYN1, TMEM40, SCN11A, TMEM35A, WFDC1, VENTX, CD34, SERPINE2, WNT5A, TMEM88, WNT2B, CERS3, CFP, SPAG17, MMP27, ZDBF2, XPOT, CMPK2, DAPL1, SPINK13, DPT, KLK1, OXCT1, FANCI, CNN1, TSPAN7, ABCA8, GEM, EFEMP1, TDO2, APOLD1, PTPRR, ZNF728, FLRT1, SLC10A6, CDHR1, PTPRQ, FGF14, ZNF804A, GRIK3, MYT1L, ABCA13, RASGRP2, WNT10B, OLFML1, MCAM, CA12, AKR1C2, CBLN4, ARHGEF19, CCKAR, KNG1, DRC1, CDC25A, CLEC4G, KIF5C, ENDOU, FBXL7, OLFM4, OMD, GSTM2, GABRR1, SVEP1, LOXHD1, ARHGEF35, NLRP1, CYYR1, ITIH5, PLEKHG7, CDH23, CLEC9A, KLF2, GALNT17, SPR, TMEM132C, SLC6A3, C8orf88, DNAH3, ASB14, ZNF536, RUNX1T1, KCNT2, TRIM59, LRFN5, NEDD9, CALB1, WASF3, FBXL22, ARHGEF25, DNER, SEMA3G, ITIH3, GLP2R, FHL1, LRRTM4, PCP4L1, CCDC146, TRARG1, IL33, OCM, IGSF11, MAN1C1, JUP, FOXF1, CPED1, EPHA5, CP, TMEM158, ICAM5, ST6GALNAC6, ARG1, CERS1, SORBS2, HCRTR1, SLC38A4, SHANK2, NRIP2, HSPB7, ADIPOQ, SLC26A7, CAPN11, RXRG, LEPR, HP, ASPA, NXPH3, RACGAP1, FAM180A, CORT, RNASE1, RFX8, DLX1, BEST3, EPB42, PGBD5, BPGM, PRKG1, REEP2, CEBPD, LVRN, RHAG, KLF4, NTN5, RASGEF1C, PRR18, OVCH1, GRIN1, TRIB1, HTR3A, OBP2A, CCDC178, ABHD1, LRRN3, PLG, ATP1B2, VTCN1, GPR37, HEY2, GPM6A, SOX11, PTGES3L, KCNIP2, CIT, GIMAP8, MYL9, ZNF385B, CLDN14, BMPER, C2CD4A, KCNJ5, C1QTNF2, TRPC1, PROKR1, SOCS3, SRCIN1, CDH19, TEKT3, ATG9B, EFNA3, PRRT4, ABCC9, ZFP36, USP18, MAS1, CHRNA3, GPR162, BHMT2, SAMD3, SLCO1B1, PODN, PCLAF, PLCXD3, GADD45B, IGSF10, DAAM2, CPB1, ALDH3B2, CALCRL, ABCA10, IL11RA, DDC, PRRT2, IGF2, ITPR1
